Paper: PMC12484184
Gene lists read by software from the paper's tables and supplementary files (Rummagene). Names were converted to human gene symbols, whatever the organism studied; row order is not kept.

Column: Table1.docx-0-Target
Genes (23): CD14, CD163, CD19, CD244, CD274, CD33, CD4, CD68, CD69, CD80, CD86, CLEC4C, IL3RA, KLRC1, KLRC2, KLRK1, LILRB1, LILRB2, MRC1, NCAM1, NCR3, PTPRC, VSIG4
